Paper: PMC13594178
Gene lists read by software from the paper's tables and supplementary files (Rummagene). Names were converted to human gene symbols, whatever the organism studied; row order is not kept.

Column: 41467_2026_76699_MOESM4_ESM.xlsx-Fig_5A-Unnamed_0
Genes (5): CCR7, CXCR3, CXCR4, CXCR5, CXCR6
